Source: Rummagene, which extracts columns of genes from supplementary tables. Genes are given as human symbols even where the study used another organism, and not in the table's order.

Genes (6): BGN DDX3X GAPDH GSDMD NLRP3 TLR4
Column: CTM2-12-e894.nxml--Gene
Caption: The primer sequences of the target genes in this study are provided in Table **1**  Sequences of primers used for real‐time quantitative polymerase chain reaction (RT‐qPCR) in this studyGAPDHTLR4NLRP3GSDMDASCCaspase‐1IL‐1βIL‐18DDX3XBGN

Paper: PMC9189419
